Source: Rummagene, which extracts columns of genes from supplementary tables. Genes are given as human symbols even where the study used another organism, and not in the table's order.

Genes (5): CP HPRT1 SOD1 A4GALT FDFT1
Column: plants-09-00983.nxml--Target
Caption: modelling was performed, discarding those models without the established quality requirements (Figure A1 and **Table A2**)  Enzymes crystal structures available in PDB serverDHFR-TSPTR1PKHGPRTCPSODIPCSSQS

Paper: PMC7465237
